Paper: PMC11971062
Source: Rummagene, which extracts columns of genes from supplementary tables. Genes are given as human symbols even where the study used another organism, and not in the table's order.

Column: 11011_2025_1597_MOESM1_ESM.docx-3-Shared_name
Genes (50): ITGB1, CASP3, ESR1, PIK3CD, IKBKB, HIF1A, MAPK1, GSK3B, HSP90AA1, E2F1, IL1B, FOS, CXCL8, CREB1, MMP9, IL6, TNF, RELA, STAT1, PRKACA, PTEN, CDKN1A, ERBB2, MAPK3, IL10, RAF1, BCL2, JUN, CTNNB1, HSP90AB1, MAPK8, CYP3A4, MAPK14, CCL2, IFNG, MYC, CDKN2A, CAV1, CYP1A1, JAK2, AKT1, CHUK, EGFR, MDM2, CCND1, TP53, CYP1A2, JAK1, PTGS2, BCL2L1
